Gene lists read by software from the paper's tables and supplementary files (Rummagene). Names were converted to human gene symbols, whatever the organism studied; row order is not kept.

Genes (8): GAPDH, MMP12, MMP13, MMP2, MMP3, MMP7, MMP8, MMP9
Column: jcav15p5258.nxml-Table_1-Genes

Paper: PMC11375545
